Paper: PMC8523684
Source: Rummagene, which extracts columns of genes from supplementary tables. Genes are given as human symbols even where the study used another organism, and not in the table's order.

Column: 41398_2021_1657_MOESM1_ESM.docx-2-Gene_symbol
Caption: Concentration and relative percentage data were generated with samples from **1**  Supplementary material
Genes (12): ENPP2, ABHD3, LPCAT2, CHKA, PLA2G5, PLB1, PLA2G4A, MBOAT2, MBOAT1, LCAT, FABP3, CEPT1
